Gene lists read by software from the paper's tables and supplementary files (Rummagene). Names were converted to human gene symbols, whatever the organism studied; row order is not kept.

Genes (126): NMRK1 CNTN3 ABCC4 LIMA1 TP63 ALDH1L1 LDOC1 NSG1 TESC LDHB RHEX S100A2 CYBA AGR2 ACTG1 SNCG COL17A1 SLITRK6 PYGL HOXB8 ABCC3 NT5E CLIC6 GKN1 PLA2G10 SERPINB5 FBP1 PTPN13 TMPRSS4 GPX2 INKA1 MXRA5 BCAS1 SST HSD17B2 GMFG PAQR8 DHRS3 CAPNS2 CRTAC1 GSDME PRXL2A IGFBP2 DGLUCY MST1R MROH2A HOXD1 CA12 ANXA10 CLCA4 SPOCD1 BMP7 SYT8 SORL1 AQP3 ANKRD50 CDC42EP5 CYP3A5 RAB38 CAPN8 SOX15 KRT5 TMT1A KRT13 SLC44A3 LY6D HAS3 DHRS2 WNT5A PHGR1 GPR15LG ITM2C SNURF ST3GAL5 WNT10A DUOX1 INA UGT1A6 CD164 ENTPD3 SMIM1 SLC14A1 SLC7A4 IRS1 SMAD6 PVALB CXADR ITGA2 PPP1R3C HOXB5 DSG2 PLEK2 MRAP2 SYTL1 HOXB2 UST F2RL1 ANXA8 HS3ST1 GSTO1 RAET1G LGMN PPFIBP2 CTSH VSIG2 RPL26 CTSE CYP4B1 BTG2 ID3 PDLIM1 ID2 FABP4 CRYZ QPCT ATOH8 ALDH7A1 ADGRG6 GGT6 CYP24A1 PLCD3 SSH3 ALDH4A1 TSPAN8 FABP6 FABP5
Column: mmc3.docx-1-Class1_UP

Genes (92): RBPMS2 TK1 GDPD3 LDLR CCN2 TTK TPX2 HSPA6 MMP9 TACC3 MT2A TEAD2 SALL4 SERPINE2 SERPINA3 COL5A2 PRICKLE1 E2F2 KIF20A CELSR3 ASPM SPRR1A DPYSL3 CDC20 COL18A1 CCL8 H1-2 TPM2 PGGHG ANGPTL4 PRC1 PDGFRB POLQ RENBP RARRES1 SLC2A3 RBP1 ENO2 TAGLN TRIP13 TUBB2B TROAP DHCR24 CENPF IMPA2 DENND2A VCX ATF3 MT1G FOSB TOP2A AEBP1 ACTG2 CCNA2 CXCL1 ASF1B TM4SF1 COL4A1 CEACAM6 CRYAB FLNC HROB CDCA5 CDT1 UBE2C CALD1 CEP55 CDCA7 PMP22 CDC25B SELENOM AURKB CCN1 ATP6V1B1 SLC29A4 CTHRC1 H2AC20 KIF2C S100A8 TUBB3 CCNB2 MTHFD2 MYH11 UHRF1 THY1 CAVIN1 NUSAP1 S100A9 MESP1 COXFA4L3 CXCL8 COL1A1
Column: mmc3.docx-1-Class1_DOWN

Genes (91): NFAT5 VCX DHRS2 ABCC3 PHLDB3 ATF7IP2 FGFR3 SPOCD1 ST3GAL5 MST1 HES5 NECTIN4 HOXB5 PLA2G2F ACSBG1 PTK6 SLC6A8 PRODH CYP4F12 ATOH8 BMP7 PGGHG SLC23A3 TFAP2A SEMA3F CDH23 CYP3A5 SYT17 HES4 BCAS1 CAPN12 RAPGEFL1 SLC4A11 VIPR1 FOXC1 MECOM OVGP1 SSH3 AIM2 CARD11 DLC1 TNNI2 MYT1 EEF1A2 MROH2A EPHB6 GPR15LG TBX2 IGF2 DUOX1 CFAP144 KRT17 KIFC2 PLA2G4F IDUA VSIG2 PROM2 ST3GAL4 SEMA6A COL9A2 KRT15 SYTL1 TMEM45B PNCK TMPRSS4 AP1G2 CDC42EP5 TTLL3 COL7A1 EVPL BICDL2 ANXA8 GPX2 SYT8 PYROXD2 PLXNB1 ANKRD13D TMEM74B EDARADD NADSYN1 FAAH CTSE ISYNA1 SF1 INKA1 EPS8L1 CCND1 WDR72 ERN2 TRPV6 PADI3
Column: mmc3.docx-1-Class2_UP

Genes (132): ALDH1A1 ADH1C TMEM14A PMP22 IGFBP7 CCND2 GPNMB PFN2 RNASE4 HLA-DRA TUSC3 SPARCL1 IRS2 PLS3 ODC1 MAL2 RPL29 SNURF ANXA5 EEF1B2 PCNA ACTG1 HLA-C EPDR1 EMP1 GCLM RPL7 SH3BGRL RPS4X CTNNAL1 LRP11 PSMC4 HLA-DQA1 PLS1 ALOX5AP ANG KLF9 CHPT1 MAP3K20 CA2 UBE2E2 RPLP0 LXN SRPX GSPT2 BNIP3L TSPAN3 PPIC MT1X POGLUT3 STEAP1 LYZ C12orf75 MAFB QPCT MMD C1QB PRKAR1A ALDH1A3 GJA1 SDCBP DSC2 C1QC TSC22D1 TMED10 CCL2 MCM4 PAM MMP7 ADH1A VIM INSIG1 PGM5 LUM HLA-B F2RL1 OSBPL10 CD9 RPL26 MANSC1 TSPAN13 ANXA1 CD2AP TAGLN2 UBL3 DDAH1 IDH1 PALLD SGCE TYROBP WLS HSPA2 STAG2 ELOVL5 MT1A COXFA4L3 TXNRD1 PDK4 RDX HIGD1A LGALS3 ATP1B1 RAB32 HLA-DPA1 MGST1 GNG10 MGP TGFBR2 SELENOP PGAM4 RPS7 DSG2 CGNL1 RARRES1 CAV2 HLA-DRB4 THBS1 CKS2 EPCAM RPL17 TPM1 TUBB IFIT2 LAPTM4B MT2A GGH PGM1 SPP1 MAD2L1 CKS1B CYBRD1 ACAA2
Column: mmc3.docx-1-Class2_DOWN

Genes (157): MAN1C1 SBK1 TMEM97 TMEM238 NMU COXFA4L3 APOBEC3B PHGDH CDCA5 RFC4 KCNG1 KIF20A GRHL3 TUBB3 UHRF1 DSC2 SCNN1G CDKN3 EPCAM GSTA1 SPRR3 PCLAF MESP1 MLLT11 CDCA3 SEMA5A MCM2 DBI ANXA9 CENPF CLDN3 GDPD3 CDC45 SLC29A4 CCNB1 SLC51A COCH HMMR GCLM AMACR PAQR4 SLC30A2 AUNIP TROAP TK1 PYCR1 ACAA2 TPX2 NMB FEN1 TSPAN13 ATAD2 FADS1 TUBB UBE2C CEACAM6 CRH AURKB C12orf75 ANLN E2F2 CKS2 NUSAP1 MCM4 SLC9A2 CENPE TACC3 HMGCS1 TMEM14A H1-2 RARRES1 AMOT BUB1 STMN1 MCM10 RASSF2 HMGB2 BHMT SPTSSB UBE2T INSIG1 NETO2 CYP1A1 RAD51AP1 TUBB2B CD2AP PIMREG PRC1 OIP5 IMPA2 PRSS3 GGH ASF1B CKS1B IL17D CNGA1 MAL2 PTTG1 KIF11 CA2 CTSV PCNA SAPCD2 IGSF9 KRT20 MAD2L1 H4C8 TRIP13 CENPW DHCR24 MARCKSL1 CDKN2A CELSR3 SPRR1A CDCA8 CDCA7 RNFT2 RASL11B MGST1 ADH1C TOP2A CCNB2 DONSON CHEK1 TMPRSS2 MYB HMOX1 GSTA2 MELK CDC20 KIF2C POLQ CEP55 TAGLN2 CCNA2 IDH1 SCIN CDT1 KDELR3 TYMS MCM3 TTK FOXM1 CBX2 PGD LAPTM4B PM20D1 MTHFD2 ASPM PBK CD24 CENPA UPK2 SQLE KIF15 GABBR2 SH3GL2
Column: mmc3.docx-1-Class3_UP

Genes (107): GPSM3 COL17A1 TNFRSF10B CCND1 RHEX ST3GAL5 LTBP4 FOS GMFG AQP3 CDKN1A TUBG2 SEMA6A TRIB2 ANXA8 CDC42EP5 SRPX2 LY6D PYROXD2 ITGA3 HOXB8 ITGA2 ST6GALNAC2 S100A2 CYP3A5 MXRA5 PLA2G10 FGFR3 PTGS1 EPHB6 MYH11 CCND2 GPC1 FABP4 EPHX2 IRX3 DGLUCY SLC7A4 LFNG MROH2A PROM2 TNNI2 NSG1 LAMB3 ADA2 AHNAK2 ERN2 KRT13 HSPA1A ATOH8 ANXA10 FRMD6 SPOCD1 SLIT3 IGF2 GPR15LG PLCD3 CRTAC1 GSDME PADI3 KLHL3 LPAR6 KRT5 INKA1 CD44 JAG1 DLC1 ABCC3 DUOX1 ATP2B4 CTSE CLCA4 SYTL1 HOXB5 CA12 KRT17 NOTCH1 COL16A1 PNCK CAPNS2 FOSB TESC SLITRK6 HSD17B2 TMPRSS4 BMP7 CNN2 ADHFE1 CYP2S1 SYT8 NXN SH3PXD2A TFPI S100A3 SOX15 CAPN8 WNT10A FAM3D COL4A5 AIM2 FOXC1 PLEKHG3 IGFBP6 AMT PVALB MST1R ALDH1L1
Column: mmc3.docx-1-Class3_DOWN

Genes (249): CAP2 ATF3 MAFB PHLDA1 MAP3K20 HCST HLA-DRA CX3CL1 PTGS1 SPARCL1 COL6A2 MGP C11orf96 SLC2A3 CPVL CCN1 JCHAIN PDPN NXN SOD2 ADAM19 ATP2B4 KLF9 IMPA2 CDK6 SERPINE2 SGK1 COL1A1 COL4A1 RBP1 EPDR1 KLF2 IGFBP5 A2M ACTN1 RARRES2 PRNP RGS2 DCBLD2 IL7R EGR1 PPP1R18 TMEM45A IL1B IFITM3 CYP1B1 PBX3 SULF2 RND3 FLNC CAVIN1 ANXA1 PRSS23 SELENOM AEBP1 NIBAN1 CACNA1H ANTXR2 COL6A3 PLAU CCND2 FGFBP1 COL6A1 CGNL1 ACTG2 IER3 PAM BIN1 IGFBP6 HLA-DQA1 SGCE WAS RASD1 NFIA THBS1 RNASE1 DEGS1 HLA-DPA1 CRYAB PLEK CALD1 MYADM SBSPON FBLN2 NREP ALOX5AP GAS6 PTGS2 SPON1 CXCL1 C1QB IFITM1 NR2F1 LDLR SERPINB13 SELENOP PALLD C1S CAV2 MYH11 SERPING1 NUAK1 GPX8 FSTL1 PDK4 GPX3 CFB MS4A6A LAMB2 LY96 LGALS1 CKB SERPINA1 PRICKLE1 OSBPL10 CYTH4 CYBRD1 COL18A1 CCL8 FOSB MFAP4 SULF1 TCIM TUBB2B TNC C1QC IL32 MT1X COL5A1 HAVCR2 DPYSL2 KLHL5 ITGB2 MT2A ANXA5 STOM COL16A1 ADAMTS1 LRIG1 DUSP1 TUBB6 FOS PLAAT4 TPM1 OLFML2A TYROBP COL5A2 CCL13 HSPB8 SLA COL15A1 GFOD1 AHNAK2 ALDH1A1 CD163 TM4SF1 PDGFRB CTHRC1 TGM2 AIF1 CRISPLD2 SHROOM3 DPYSL3 TGFBI CDH11 TXNRD1 MS4A7 ADARB1 F3 AXL CCN2 KCTD12 LUM PRRX2 SERPINA3 S100A8 MSN MMD MMP9 ACKR1 CTLA4 DKK1 FHL1 RGL1 SRPX CXCL10 APOE MFGE8 S100A10 DCN NFIX COL3A1 FGL2 SERPINE1 ACTA2 RAB3IL1 TPM2 DUSP5 SETBP1 TIMP2 TSC22D3 EMP1 COL1A2 MOXD1 MT1G TCF4 CSF1R DENND2A DOCK2 KRT14 CCL2 CPE HBEGF HERC5 CLIC4 CRIP1 RRAS CXCL8 PI3 RAB31 HLA-DMB ALDH1A3 SPARC PGM5 RBPMS2 UBE2E2 MT1A GUCY1A1 TAGLN VIM CFD PMP22 IFITM2 ALDH2 CTNNAL1 PTGDS TEAD2 S100A9 FCER1G SERPINB3 IGFBP7 ANGPTL2 IFI30 CTSK RGS1 CD14 DBN1 EMP3 DOCK11
Column: mmc3.docx-1-Class4_UP

Genes (199): SEMA3F UPK2 FGFR3 IGSF3 GATA3 CYP24A1 ID1 C1orf116 INKA1 HCAR1 TP63 TFCP2L1 PODXL2 ARHGEF19 PPP1R3C APOD FXYD3 PRXL2A RASEF FBP1 TESC GPX2 ELF3 ACSBG1 GGT6 BAMBI HSD17B2 PTK6 ALDH1L1 ST3GAL5 SEMA5A SYT8 RAB15 CFAP144 SLC14A1 PLEKHH1 FOXQ1 CAPNS2 CARD11 TRAK1 UPK1A SMAD6 GATA2 PPM1H KLF5 CAPN5 GPR15LG ZNF439 DENND2D PANX2 THEM6 ESM1 CKMT1A KRTCAP3 EPHA1 PHGR1 CXADR HNF1B HES5 CAMK2N1 IGSF9 EEF1A2 SSH3 SEMA6A RIPPLY3 TMEM45B ATOH8 RAPGEFL1 FABP6 VIPR1 CLDN23 PADI3 NSG1 SORL1 SYT17 AQP3 BCAT2 ALOX5 ACOT11 ABCC3 SNCG MROH2A KRT20 TJP3 PLEKHG6 DNAJA4 HOXB5 SLC4A11 HOXD1 DAPK1 ASCL2 UGT2B7 CRTAC1 TMEM97 CYP4B1 CGN PROM2 VGLL1 NADSYN1 TBX3 CAPS CDH23 HOXB8 FXYD4 ATF7IP2 ZNF823 SLC9A2 KRT7 VSIG2 UPK1B SCAP TSPAN6 PAQR7 ANXA10 ST3GAL4 CYP2J2 REEP6 AGR2 TNFAIP2 CTSH CEBPA PSCA OVOL2 HOXB7 EDARADD PM20D1 NECTIN4 MECOM RHEX FGD3 SH2D4A SOX4 DHRS2 SYTL1 CYP4F12 TMEM238 TMEM74B UCP2 ELF5 WWC1 PPARG PLEKHA6 BHLHE41 SPIRE2 HMGCS2 BICDL2 BHMT INA PLA2G10 SPINK1 PAQR8 GLDC SLITRK6 CBLC TMPRSS4 HAS3 CYP4F8 SBK1 SLC44A3 ACSF2 TH ERBB3 GRHL3 CKMT1B CNGA1 HIC2 DUOX1 TMPRSS2 WDR72 RNF128 SERINC2 VAV3 STEAP3 AP1G2 ACSL5 CAPN9 TNFRSF21 PLBD1 PPFIBP2 SPAG4 PIGZ SCNN1G TOX3 BCAS1 SCNN1B ENTPD3 CD2AP C19orf33 EVPL TBX2 CTSE PLA2G2F AKR1C3 SCNN1A SLC30A2 ALDH4A1 NEDD4L MSX2 CRH
Column: mmc3.docx-1-Class4_DOWN

Paper: PMC6921227
